Paper: PMC9689363
Source: Rummagene, which extracts columns of genes from supplementary tables. Genes are given as human symbols even where the study used another organism, and not in the table's order.

Column: entropy-24-01558.nxml--Feature
Caption: **Table 1**  The calculation formulas and feature numbers of current featuresF1F2F3F4F5F6F7F8F9
Genes (7): ATP5PF, F2, F3, F5, F7, F8, F9
